Gene lists read by software from the paper's tables and supplementary files (Rummagene). Names were converted to human gene symbols, whatever the organism studied; row order is not kept.

Genes (87): TRAM1L1, SULT4A1, CCT5, BDH2, GDAP1, HGD, ABHD10, C1QTNF9B, EYA1, MTFR1, POLA1, PPP1R42, CCDC28A, CTNNA2, MTRR, FILIP1L, CD226, RPTOR, RDH10, RAB33B, TTLL12, MCMDC2, SULF1, RTTN, EDA, BHLHE22, NEURL1B, SBSPON, DOK6, CMBL, PDE7A, PRDM14, FZD2, CDPF1, TRPA1, RPL7, MYBL1, C8orf34, LRRC59, TAGLN3, PI15, UBE2W, NLRC5, PDK3, ARFGEF1, STAU2, CCDC43, HEMK2, HSPA9, MSC, PLEKHH3, STC2, RAMP2, SGK3, CNTNAP1, EZH1, XKR9, PPP1R16A, ELOC, ATP1A1, SLITRK2, STK11IP, SEMA5A, ECT2L, SMOX, GPR180, PNPLA3, CRH, TUBG2, TERF1, NDUFB4, ATOH8, CPA6, SOCS6, VMA21, TIMM21, STAT3, PREX2, COPS5, RNF24, SLC25A2, TGDS, ATXN10, CBLN2, SLCO5A1, RRS1, INHA
Column: pgen.1004696.s004.xlsx-Table_S1-Unnamed_2
Caption: 19 detected DIs overlap protein-coding genes, for a total of 170 genes (Table 2, **Table S1**)  Genes overlapping the 19 DIs of marker SNPs, their functions, and types of substitutions associated with them.(XLSX)  Click here for additional data file

Paper: PMC4191950
